Paper: PMC7717946
Source: Rummagene, which extracts columns of genes from supplementary tables. Genes are given as human symbols even where the study used another organism, and not in the table's order.

Column: fphys-11-599244.nxml--Gene
Caption: adult zebrafish models for inherited cardiomyopathies, which are the focus of the present review (**Table 1**)  Adult zebrafish models of inherited cardiomyopathiesMYL3MYH6LAMP2DNAJB6GATAD1BAG3TTNSCN5AJUPILKKCNJ8PITX2
Genes (12): BAG3, DNAJB6, GATAD1, ILK, JUP, KCNJ8, LAMP2, MYH6, MYL3, PITX2, SCN5A, TTN
